Source: Rummagene, which extracts columns of genes from supplementary tables. Genes are given as human symbols even where the study used another organism, and not in the table's order.

Genes (21): CFLAR, CCND1, IL6, MMP9, TNFRSF4, TNFAIP3, TNF, CSF2, BCL2A1, IKBKB, IL12B, BCL2L1, IL1A, CSF3, BCL2, VCAM1, BIRC5, CCND2, CCL2, CXCL8, ICAM1
Column: pathogens-08-00290.nxml--Gene_Symbol
Caption: proteins, adhesion molecules, cell cycle regulators, and apoptosis regulators (representative examples are listed in **Table 1**)  Examples of NF-κB-dependent target genes whose expression is deregulated by TaxCytokines/ChemokinesIL1AIL6CXCL8IL12BTNFMCP1CSF2CSF3Cell Cycle RegulatorsCCND1CCND2Regulators of ApoptosisCFLARBCL2BCL2L1BCL2A1BIRC5Adhesion MoleculesICAM1VCAM1MMP9TNFRSF4NF-κB Negative RegulatorsTNFAIP3IKBKB

Paper: PMC6963194
